Gene lists read by software from the paper's tables and supplementary files (Rummagene). Names were converted to human gene symbols, whatever the organism studied; row order is not kept.

Genes (37): A2M, ACTA1, ADAMTSL3, ANKRD1, ATP2A2, CA3, DLC1, DLG2, EBF1, FBN1, GPAM, HSPB1, IGFN1, MT-ATP6, MT-ND1, MT-ND3, MT-ND4, MYBPC2, MYH2, MYH7B, MYOZ2, NOVA1, PCOLCE2, PDK4, PFKFB4, PLN, PLXDC2, PPP1R27, SLC7A8, SOX5, TECRL, TGFBR3, TIMP3, TNNC2, TNNT3, TPM3, UST
Column: 12864_2026_13226_MOESM6_ESM.docx-1-gene

Genes (36): ABTB3, ADGRF5, ARHGEF9, BTNL9, CACNB2, CALD1, CCDC85A, CHSY3, CMSS1, CPM, CYYR1, DACH1, ELMO1, EPS8, FLT1, GARIN5A, LAMA2, MECOM, MEGF10, MYO16, MYO1B, OPCML, PEBP4, PFKFB3, PHKA1, PID1, RASGEF1C, RERG, RGCC, ROBO1, SHISA5, SLC8A1, TAFA2, TMTC2, UCP3, WWP1
Column: 12864_2026_13226_MOESM6_ESM.docx-2-gene

Genes (37): AOX1, ARHGAP15, B2M, CD163, CDK14, DOCK2, ENPP1, F13A1, FABP5, FRMD4B, GAREM1, GDA, HMCN2, KAZN, LEF1, LVRN, MDFIC, MYH9, NCAM1, PDE1A, PITPNC1, PTPRC, PTPRJ, RBM47, RBPJ, RGCC, RYR3, SKAP1, SLC9A9, ST8SIA1, THBS4, TIMP3, TMSB10, TMSB4X, TOX, TSHR, VAV3
Column: 12864_2026_13226_MOESM6_ESM.docx-3-gene

Genes (24): ACTA2, ADAMTS12, ADGRL3, FYB1, GPM6A, GPR174, HECW1, IKZF1, KCNAB1, LYVE1, MMRN1, MYH11, MYOCD, PDZRN4, PKHD1L1, PROX1, RASGRP3, RBPMS, RCAN2, RELN, RUNX1, RYR2, SEMA6A, SLIT3
Column: 12864_2026_13226_MOESM6_ESM.docx-4-gene

Genes (18): ADGRL3, CACNA1C, CITED2, EDNRA, GUCY1B1, IRAG1, MAP2, MFGE8, MOSPD2, NTN4, PDGFC, PDGFRB, RGS5, SEMA5B, SH3RF1, SLC24A3, SYTL2, VSTM4
Column: 12864_2026_13226_MOESM6_ESM.docx-10-Gene_name

Genes (31): ARHGAP20, BMP5, CCDC80, COL6A1, COL6A2, COLEC12, COLGALT2, DAB1, DLC1, EDA, EPS8, GPM6B, GULP1, HPGD, HSPA1A, HSPA8, HSPG2, LPAR1, MUSK, MYO1D, NID1, PDGFD, PDGFRA, PLPP3, PNP, PTPRD, RGMA, SDK1, SPRED2, STARD13, SVEP1
Column: 12864_2026_13226_MOESM6_ESM.docx-14-Gene_name

Paper: PMC13772438
